Paper: PMC3319015
Source: Rummagene, which extracts columns of genes from supplementary tables. Genes are given as human symbols even where the study used another organism, and not in the table's order.

Column: v1.xml-Table_2-Unnamed_9
Genes (22): ATRNL1, CRTC3, DCDC2, DIP2C, DNAI2, FAM110C, KCTD2, KRTAP7-1, LAPTM4A, MYRIP, NFKBIL1, NRSN1, PDE1C, PKNOX1, RAB11FIP2, RSU1, SH3RF3, SHLD1, SPATA7, TMEM245, TRIB3, TTC7B
